Gene lists read by software from the paper's tables and supplementary files (Rummagene). Names were converted to human gene symbols, whatever the organism studied; row order is not kept.

Genes (18): RYR2 KCNE2 DSP DSC2 MYBPC3 MYL3 KCNH2 KCNQ1 MYH7 JUP DSG2 TNNT2 TNNI3 TPM1 ACTC1 SCN5A PKP2 MYL2
Column: ijms-17-01883.nxml--Gene
Caption: sudden death risk, we analyzed a panel of 20 genes implicated in these disorders (**Table 1**)  Panel of genes screened according to diagnostic suspicionMYH7MYBPC3TNNT2TNNI3TPM1MYL2MYL3ACTC1LMNA A/CSCN5AKCNQ1KCNH2KNCE1KCNE2DSPPKP2DSG2DSC2JUPRYR2

Paper: PMC5133883
